Paper: PMC11295574 (part 9 of 13)
Gene lists read by software from the paper's tables and supplementary files (Rummagene). Names were converted to human gene symbols, whatever the organism studied; row order is not kept.

Column: mmc3.xlsx-Table_S3-Unnamed_47
Genes (1493): AAMDC, AASS, ABCA2, ABCA8, ABCG1, ABHD1, ABHD17B, ABHD6, ABTB2, ACER3, ACP7, ACSL1, ACSM1, ACSS2, ACTN4, ACVR1C, ACYP2, ADA, ADAM10, ADAMTS1, ADAMTS14, ADAMTS18, ADAMTS4, ADCK1, ADCY5, ADD1, ADD3, ADGRE2, ADGRE5, ADIPOR2, ADORA1, ADSS2, AFMID, AGA, AGAP1, AGMO, AGO2, AGPAT4, AGTPBP1, AGTRAP, AHR, AIF1L, AIFM1, AK5, AKAP17A, AKAP3, AKAP6, ALCAM, ALDH16A1, ALDH1A3, ALDH3B1, ALDH8A1, AMACR, AMD1, AMER2, AMOTL2, AMPD3, ANAPC16, ANAPC5, ANGPTL2, ANK3, ANKIB1, ANKRD13A, ANKRD18A, ANKRD23, ANKRD28, ANKRD44, ANKRD65, ANLN, ANO4, ANO7, ANP32B, ANXA2R, ANXA4, AOAH, AOPEP, AOX1, AP3B1, APBB1, APBB2, APCDD1, APIP, APLF, APLP1, APOBEC2, APOBEC3H, APOD, APOLD1, APP, APPBP2, AQP6, ARAP1, ARAP2, ARFGEF3, ARHGAP1, ARHGAP21, ARHGAP22, ARHGEF1, ARHGEF10, ARHGEF2, ARHGEF37, ARID2, ARIH2, ARRDC2, ARSI, ART3, ASB15, ASPA, ASZ1, ATAD3C, ATE1, ATG13, ATG4C, ATL1, ATM, ATOH8, ATP10B, ATP11A, ATP8A1, AZGP1, AZIN2, B3GNT6, B3GNT9, BACE1, BAZ1A, BAZ2B, BBS2, BBS9, BBX, BCAR1, BCAS1, BCAS3, BCL2L1, BDH2, BEST1, BIN1, BLID, BMP1, BMP8B, BOK, BORCS5, BPTF, BRCA1, BRMS1L, BST1, BTBD16, BTBD3, BTD, BTG4, C10orf90, C11orf65, C12orf56, C12orf76, C13orf42, C18orf54, C19orf18, C1GALT1, C1orf105, C1orf122, C1orf198, C21orf58, C21orf91, C2CD4D, C2orf76, C2orf92, C4orf36, C5, C9orf43, C9orf85, CA14, CA2, CACNA2D1, CALD1, CAMKMT, CAPN13, CAPN3, CAPN9, CAPS, CAPS2, CARD14, CARF, CARNS1, CASQ2, CATSPERE, CATSPERG, CATSPERH, CAVIN1, CAVIN4, CBFB, CBR1, CBX7, CCDC122, CCDC150, CCDC159, CCDC160, CCDC17, CCDC198, CCDC82, CCDC88A, CCDC9B, CCNB3, CCNE2, CCNI2, CCNY, CCP110, CCT6B, CD22, CD226, CD55, CD72, CD82, CD9, CDC14B, CDC20, CDC42BPA, CDC42BPB, CDC42EP1, CDC42EP2, CDC42SE2, CDH1, CDH19, CDH20, CDH23, CDH26, CDK17, CDK18, CDK19, CDK5RAP2, CDK6, CDKN1C, CDKN2A, CDNF, CDR2L, CECR2, CENPN, CEP44, CEP85, CEP97, CERCAM, CERS2, CERS4, CETN3, CFL2, CFTR, CGN, CHADL, CHD1L, CHD7, CHKA, CHN2, CHODL, CHRAC1, CHRM5, CHST3, CHST6, CILK1, CIMAP1D, CIPC, CLASP2, CLASRP, CLCA2, CLCA4, CLCN2, CLDN11, CLDN14, CLDN15, CLDN9, CLDND1, CLEC12B, CLEC14A, CLEC2A, CLEC6A, CLIC4, CLIP2, CLIP4, CLMN, CLN6, CLN8, CLRN2, CMTM5, CNDP1, CNDP2, CNKSR3, CNNM3, CNP, CNPY1, CNTN2, CNTNAP4, COBL, COL10A1, COL14A1, COL16A1, COL4A5, COL9A2, COL9A3, COLGALT2, COMMD10, COPA, COQ5, CORO2B, CORO7, CPB1, CPB2, CPEB1, CPEB2, CPM, CPNE2, CPOX, CPPED1, CPQ, CPS1, CR1, CRADD, CRB2, CREB3L2, CREB5, CRTC3, CRYAB, CRYBA2, CRYBG3, CRYGB, CRYL1, CSF1, CSRP1, CTDSP1, CTNNA1, CTNNA3, CTNS, CTTNBP2, CUEDC1, CYB5R2, CYBRD1, CYP20A1, CYP27A1, CYP2J2, CYP7B1, CYREN, CYTH1, DAAM2, DAPK2, DAZAP1, DDO, DENND11, DENND5A, DEPDC7, DEPTOR, DICER1, DIP2B, DIP2C, DIPK1A, DIPK1C, DIPK2A, DIPK2B, DIS3L2, DISC1, DIXDC1, DLC1, DLG1, DLL1, DMAC2L, DMBT1, DMRT2, DMRTA2, DNAH12, DNAH17, DNAI2, DNAJB2, DNAJC22, DNAJC6, DNHD1, DNM2, DNM3, DNMT3A, DOCK1, DOCK10, DOCK4, DOCK5, DOCK9, DOHH, DPF3, DPYD, DPYSL5, DRC10, DRC12, DSCAML1, DST, DTHD1, DUOX2, DUOXA1, DUSP10, DUSP16, DUSP22, DYNC1LI2, DYSF, E2F1, ECPAS, EDA, EDA2R, EDIL3, EEIG1, EFCAB11, EFHD1, EFNA1, EFS, EGLN3, EHF, ELAPOR2, ELF1, ELF2, ELL2, ELMO1, ELMO2, ELMOD3, ELOVL1, ELOVL7, EMC2, EME1, EML2, EN2, ENDOD1, ENOSF1, ENOX2, ENPP2, ENPP4, ENPP6, EPN2, EPS15, EQTN, ERBB3, ERBIN, ERLN, ERMN, ERMP1, EVA1C, EVI2A, EVI2B, EVI5, EVI5L, EXOC6B, EZH1, FA2H, FAAH, FADS1, FAF1, FAM107B, FAM114A1, FAM124A, FAM13B, FAM13C, FAM174B, FAM177A1, FAM178B, FAM221A, FAM222A, FAM227B, FAM53A, FANCB, FANCL, FAR1, FARP2, FAXDC2, FBXL7, FBXL8, FBXO32, FBXO7, FCHO1, FCHSD2, FCN2, FECH, FEZ1, FFAR3, FGF1, FGFR1OP2, FGFR2, FHIT, FIGN, FIS1, FMNL2, FMO4, FN3K, FNBP1, FNDC7, FNIP2, FOLH1, FOXN2, FOXO1, FOXO3, FOXO4, FRK, FRMD4B, FRMD5, FRYL, FTCDNL1, FUT8, FUZ, FXYD4, FYCO1, FZD5, GAB1, GAB2, GABPB2, GAL3ST1, GALNT10, GALNT15, GALNT6, GAMT, GANC, GAREM1, GATA1, GATAD1, GATM, GCA, GCLC, GDNF, GIN1, GINS4, GIPC1, GIPR, GJB1, GJC2, GLDN, GLIPR1L2, GLIPR2, GLTP, GMNC, GNAI1, GNAO1, GNG7, GOLGA7, GOLGA8N, GOLGA8O, GOLGA8Q, GPAT2, GPD1, GPM6B, GPR37, GPR62, GPRC5B, GPRC5D, GPSM2, GRAMD2B, GREB1L, GREM1, GRHPR, GRID1, GRM3, GSDMC, GSN, GSTZ1, GTF2IRD2, GTF2IRD2B, GXYLT2, H2AJ, HAPLN2, HARBI1, HBP1, HBS1L, HCN2, HDAC1, HDAC11, HEATR5A, HEBP1, HECW2, HEMK2, HEPACAM, HEPH, HEPN1, HEY2, HHIP, HIBADH, HIBCH, HID1, HIP1, HIP1R, HIPK2, HMG20B, HMGCL, HNF1A, HOATZ, HOXD1, HOXD3, HPN, HS3ST5, HSD11B1, HSD17B3, HSD17B4, HSPA2, HSPG2, HTATIP2, HTRA1, HYCC1, ICOSLG, IFIT2, IFIT3, IFNA2, IFT88, IGSF11, IKZF2, IL1RAPL1, IL26, ILKAP, INF2, INPP1, INSR, INSYN2B, INTS13, INVS, IPO13, IQGAP1, IRAK2, IRAK4, IRF2, ISG20, ISL2, ITCH, ITFG2, ITGA2, ITGB8, ITPKB, IWS1, IZUMO1, JAKMIP3, JAM3, JOSD2, KANK1, KAT2B, KBTBD3, KCNH8, KCNJ10, KCNJ2, KCNK7, KCNMB4, KCTD4, KCTD7, KCTD8, KDM4C, KDM6A, KEAP1, KEL, KHNYN, KIAA0930, KIAA1755, KIAA1958, KIF13A, KIF13B, KIF19, KIF25, KIF6, KIRREL3, KLF13, KLF3, KLHDC1, KLHL2, KLHL24, KLHL32, KLHL33, KLHL4, KLK6, KNOP1, KRCC1, KRI1, KRT15, KRTAP5-9, KYAT3, LACC1, LACTB2, LAMA2, LAMP1, LAMP2, LANCL1, LARP6, LAYN, LDB3, LDLRAD3, LDLRAP1, LGALS3BP, LGI3, LGR5, LHPP, LIFR, LIMCH1, LIPA, LIPE, LITAF, LLGL1, LLGL2, LMF1, LMTK1, LOC400499, LOXL2, LPAR1, LPCAT2, LPGAT1, LPXN, LRCH3, LRIG3, LRP10, LRP2, LRP6, LRRC1, LRRC63, LRRC69, LRRC8D, LRRFIP2, LSMEM2, LSS, LTBP1, LURAP1, LURAP1L, LYRM9, LZTS2, MAB21L3, MAG, MAGEC3, MAGI2, MAGT1, MAL, MAN2A1, MAN2A2, MAP3K11, MAP4, MAP4K4, MAP4K5, MAP6D1, MAP7, MAP7D1, MAPRE2, MARCHF1, MARCHF8, MAST3, MATN2, MAU2, MBNL1, MBNL2, MBNL3, MBP, MCAM, MCM5, MCM8, MDFIC2, MED14, MED27, MEGF10, MEGF9, MEIS1, MET, METTL16, METTL25, METTL25B, MFAP3L, MFSD6, MGA, MICALL1, MID1IP1, MIDEAS, MINDY1, MINK1, MITF, MKRN3, MLH3, MMAB, MMACHC, MMS22L, MND1, MOB3B, MOBP, MON2, MOSPD2, MPP2, MPST, MPZ, MRAP, MRPL48, MRPS22, MTERF1, MTFR1, MTG1, MTMR10, MTMR2, MTMR7, MTUS1, MUSK, MVB12B, MVP, MXI1, MYBL1, MYH11, MYH14, MYH3, MYH7B, MYLIP, MYO15B, MYO18A, MYO1D, MYO1E, MYO5A, MYO6, MYO9B, MYOT, MYRF, NAALADL2, NACAD, NADSYN1, NAGLU, NAIP, NALCN, NAPEPLD, NAPSA, NASP, NCAM1, NCAM2, NCAPD2, NCBP3, NCKAP5, NCKAP5L, NCOA6, NCOA7, NDE1, NDP, NDRG1, NDST1, NECAB1, NECTIN1, NEDD1, NEK3, NEK7, NEMP2, NENF, NEO1, NFASC, NFE2L2, NFIX, NFKB1, NFKBIZ, NGFR, NHLH2, NHLRC3, NINJ2, NIPAL3, NIPAL4, NKAIN1, NKD1, NKX2-2, NKX6-2, NLK, NME9, NMUR2, NOL8, NOMO1, NOTCH1, NOX4, NPC1, NPHP3, NPIPA2, NPIPB2, NPIPB7, NPIPB9, NR2C2, NR3C1, NRIP2, NSMCE2, NSRP1, NT5DC1, NTAQ1, NUDT2, NUMA1, NXPE3, OARD1, ODAPH, OLIG1, OLIG2, OMG, OPALIN, OPLAH, OR7A5, OR9A2, OSBP2, OSBPL1A, OSBPL9, OSGIN1, OSTF1, OTUD7A, P2RX7, PAAF1, PACC1, PACS2, PADI2, PAFAH2, PAIP2B, PAK4, PALS1, PAN2, PAOX, PAQR4, PAQR6, PAQR8, PARN, PARP4, PARP6, PAXBP1, PCCB, PCDH9, PCGF5, PCLAF, PCSK6, PCYT1B, PDE1C, PDE4B, PDE6B, PDE8A, PDGFA, PEAK1, PEX11G, PEX5L, PHACTR3, PHACTR4, PHF19, PHGDH, PHLDA3, PHLDB1, PHLPP1, PHYHIPL, PHYKPL, PI16, PI4K2B, PICALM, PIEZO2, PIGA, PIGK, PIGN, PIGU, PIK3C2B, PIK3IP1, PIP, PIP4K2A, PIR, PKD2, PKP4, PLA2G4C, PLA2G6, PLAAT3, PLAAT4, PLCL1, PLD1, PLEKHA1, PLEKHB1, PLEKHF1, PLEKHG3, PLEKHG4, PLEKHH1, PLIN3, PLLP, PLOD3, PLP1, PLPP1, PLPP2, PLXDC2, PLXNB1, PLXNB3, PMP22, PNPT1, POC1B, POC5, POGZ, POLA2, POLR2F, POMT2, POPDC1, POU2AF1, PPARD, PPCDC, PPFIBP2, PPM1B, PPM1D, PPM1H, PPP1R12B, PPP1R14A, PPP1R16B, PPP1R21, PPP1R36, PPP1R3E, PPP1R3F, PPP1R9A, PPP2R1B, PPP2R2A, PPP2R2B, PPP2R3A, PPP2R5A, PPP4R2, PRCD, PREX1, PRIMA1, PRKACB, PRKCQ, PROX1, PRR18, PRR5L, PRRG1, PRTFDC1, PRUNE2, PSAT1, PSEN1, PSG8, PSKH1, PSME4, PSRC1, PSTPIP1, PTBP2, PTGDS, PTGR2, PTK2, PTK6, PTP4A2, PTPDC1, PTPN13, PTPRH, PTPRK, PVALEF, PWP2, PWWP2A, PXK, PYROXD1, PYROXD2, QDPR, QKI, QTMAN, RAB30, RAB33A, RAB40B, RAB9A, RAD51B, RAD9B, RALGDS, RALY, RAP1A, RAP1GDS1, RAPGEF3, RAPGEF5, RASAL1, RASGRP3, RASSF2, RASSF4, RBP1, RBP7, RBPJ, RCAN2, RCAN3, RCBTB1, RDH8, RDX, RECQL5, REEP3, REEP4, RENBP, REPS2, REST, RETREG1, RFC1, RFFL, RFTN2, RFWD3, RGCC, RGL1, RGS3, RHBDD1, RHBDL2, RHOBTB1, RHOG, RHOU, RICTOR, RILPL1, RNASE1, RNF125, RNF13, RNF130, RNF141, RNF144A, RNF213, RNF217, RNF220, RNH1, ROGDI, ROR1, RPS6KA1, RPS6KA5, RRBP1, RSRC1, RSRP1, RTKN, RTN4, RTTN, RYBP, S100B, S1PR5, SALL1, SAMD12, SAMD13, SAMD4B, SASH1, SAV1, SAXO1, SCARB2, SCD, SCD5, SCEL, SCGB2B2, SDCCAG8, SEC14L5, SECISBP2L, SELENOP, SELL, SEMA3C, SEMA4C, SEMA4D, SEMA6A, SEPTIN4, SEPTIN7, SEPTIN8, SERINC5, SERPINA11, SERPINB1, SESTD1, SETD4, SETD9, SF1, SFR1, SFSWAP, SFTPC, SGK1, SGK2, SGK3, SGMS1, SH2D6, SH3BP4, SH3D19, SH3GL3, SH3PXD2B, SH3RF1, SH3TC2, SHB, SHC4, SHLD1, SHMT1, SHQ1, SHROOM1, SHROOM4, SHTN1, SIK3, SIM2, SIRT2, SLAIN1, SLC11A2, SLC12A2, SLC13A3, SLC16A8, SLC22A15, SLC22A23, SLC24A2, SLC25A13, SLC25A45, SLC25A52, SLC26A9, SLC27A1, SLC2A12, SLC2A2, SLC30A4, SLC31A2, SLC35D2, SLC35E4, SLC38A9, SLC39A11, SLC44A1, SLC45A3, SLC48A1, SLC4A2, SLC4A8, SLC5A11, SLC5A9, SLC6A9, SLC9A9, SLC9B1, SLCO1A2, SLCO1B1, SLCO3A1, SLCO6A1, SLF2, SLFN5, SLTM, SLX4IP, SMC4, SMIM1, SMIM22, SMIM24, SMIM5, SMURF1, SNRNP70, SNX1, SNX19, SNX22, SNX29, SNX30, SNX9, SORCS2, SORT1, SOX10, SOX2, SOX8, SP1, SPACDR, SPAG9, SPART, SPATA22, SPATA45, SPATA6, SPINK14, SPINT2, SPNS2, SPOCD1, SPOCK1, SPOCK3, SPP1, SPSB1, SPTLC2, SREBF1, SREBF2, SRPK3, SRPRB, SRRM1, SRRM2, SRSF5, SS18, SSH2, ST18, ST3GAL4, ST3GAL5, ST6GALNAC3, STAMBP, STARD13, STARD9, STAT5A, STK3, STK39, STPG1, STPG2, STRA8, STRN, STXBP3, STXBP6, STYXL1, SUCLG2, SUMF1, SUN2, SVEP1, SVIP, SYNDIG1, SYNE3, SYNGR2, SYNJ2, SYT9, SYTL2, SZT2, TAB1, TACC1, TACR3, TACSTD2, TAFA4, TALDO1, TANC1, TANGO2, TAOK3, TAPBPL, TARS3, TATDN3, TBC1D12, TBC1D13, TBC1D2, TBC1D5, TBC1D8B, TBL1X, TBX6, TCF12, TCFL5, TCP11L2, TDRD6, TECPR2, TESK2, TEX46, TF, TFAP2A, TFEB, TGFA, THAP6, THAP9, THBS2, THEM4, THEMIS2, THNSL2, TIMELESS, TJAP1, TJP1, TJP2, TK1, TLE4, TLL2, TMBIM1, TMC6, TMC7, TMCC2, TMCC3, TMEFF2, TMEM123, TMEM125, TMEM140, TMEM143, TMEM144, TMEM151A, TMEM165, TMEM171, TMEM184B, TMEM225B, TMEM229A, TMEM235, TMEM258, TMEM260, TMEM273, TMEM278, TMEM37, TMEM45A, TMEM59, TMEM63A, TMEM64, TMEM87A, TMEM98, TMPRSS5, TMTC2, TMTC4, TNFAIP6, TNS2, TOGARAM1, TOM1L2, TP53BP2, TP53INP2, TP53TG5, TPCN1, TPD52, TPPP, TPPP3, TPRN, TRADD, TRAF1, TRAPPC10, TRAPPC6A, TREH, TRIM2, TRIM56, TRIM59, TRIM60, TRIM62, TRIP6, TRMO, TRMT10A, TRMT13, TRPC4AP, TRPM1, TRPM6, TRPV3, TRPV5, TRPV6, TSC22D3, TSC22D4, TSEN15, TSGA10, TSPAN15, TSPAN5, TSSK6, TST, TTC12, TTC23, TTC7A, TTF2, TTL, TTLL11, TTLL4, TTLL7, TTYH2, TUBB4A, TUBD1, TULP3, TULP4, TYMS, TYRO3, UACA, UAP1L1, UBE2E2, UBE2R2, UBE4B, UBTD1, UGT8, UNC13D, UNC5B, UNC5C, UNC5CL, URM1, USP16, USP31, USP32, USP40, USP47, USP50, USP54, UTP20, UVRAG, VEZF1, VMP1, VPS35L, VRK2, VSTM2B, VWA1, WASF2, WASHC3, WASHC5, WDFY2, WDPCP, WDR20, WDR44, WHRN, WIPF1, WIPI1, WNK1, WNT8B, WSB1, WWOX, WWP2, XNDC1N, XRCC4, XRRA1, YPEL2, ZBED5, ZBTB17, ZBTB20, ZBTB24, ZBTB44, ZBTB7B, ZC3H12A, ZCCHC24, ZCWPW1, ZDHHC20, ZDHHC9, ZEB2, ZFHX4, ZFPL1, ZFYVE16, ZHX2, ZIC1, ZIC4, ZKSCAN1, ZMAT1, ZNF146, ZNF160, ZNF189, ZNF208, ZNF274, ZNF276, ZNF280D, ZNF281, ZNF3, ZNF347, ZNF365, ZNF37A, ZNF396, ZNF397, ZNF451, ZNF474, ZNF524, ZNF532, ZNF536, ZNF565, ZNF600, ZNF605, ZNF609, ZNF619, ZNF621, ZNF638, ZNF644, ZNF652, ZNF676, ZNF704, ZNF705G, ZNF708, ZNF728, ZSCAN30, ZSWIM6, ZZZ3

Column: mmc3.xlsx-Table_S3-Unnamed_48
Genes (1494): A1BG, AAMDC, AASS, ABCA2, ABCA6, ABCA8, ABCG1, ABHD12, ABHD17A, ABHD17B, ABHD6, ABTB2, ACER3, ACKR2, ACP7, ACSBG1, ACSL1, ACSS2, ACTL6A, ACTN2, ACTN4, ACVR1C, ACYP2, ADA, ADAM10, ADAM15, ADAMTS1, ADAMTS12, ADAMTS14, ADAMTS18, ADAMTS4, ADAP1, ADCK1, ADCY5, ADGRE2, ADGRE5, ADIPOR2, ADORA1, ADSS1, ADSS2, AFMID, AGA, AGAP1, AGMO, AGO2, AGPAT4, AGTPBP1, AGTRAP, AIF1L, AIFM1, AK5, AKAP17A, AKAP3, AKAP6, AKIRIN1, ALCAM, ALDH16A1, ALDH1A3, ALDH3B1, ALDH6A1, ALDH8A1, AMD1, AMER2, AMOTL2, AMPD1, AMPD3, ANAPC5, ANGPTL2, ANKIB1, ANKK1, ANKRD13A, ANKRD18A, ANKRD23, ANKRD65, ANLN, ANO7, ANP32A, ANP32B, ANXA4, AOPEP, AP3B1, APBB1, APBB2, APIP, APLN, APLP1, APOBEC2, APOD, APPBP2, AQP6, ARAP1, ARAP2, ARHGAP1, ARHGAP21, ARHGAP22, ARHGEF1, ARHGEF10, ARHGEF16, ARHGEF2, ARHGEF37, ARHGEF5, ARID2, ARIH2, ARL17B, ARRDC2, ARSI, ASB15, ASIC3, ASPA, ASZ1, ATAD3C, ATE1, ATG13, ATG4C, ATM, ATP10B, ATP11A, ATP6V0D2, ATP8A1, AZGP1, AZIN2, B3GNT6, B3GNT9, BACE1, BACE2, BAMBI, BAZ2B, BBS2, BBS9, BBX, BCAS1, BCAS3, BCL2L1, BCO2, BDH2, BEST1, BHLHE41, BIN1, BLID, BMP7, BMP8A, BOK, BORCS5, BRCA1, BRMS1L, BST1, BTBD16, BTBD3, BTBD8, BTD, BTG4, C10orf90, C11orf65, C12orf56, C12orf60, C12orf76, C18orf54, C19orf18, C1GALT1, C1orf105, C1orf122, C1orf198, C21orf91, C2CD2, C2CD4D, C2orf76, C2orf92, C4orf36, C5, C9orf43, C9orf85, CA14, CA2, CALD1, CAMKMT, CAPN13, CAPN3, CAPN9, CAPS, CARD14, CARF, CARNS1, CASKIN2, CASQ2, CATSPER3, CATSPERE, CATSPERG, CATSPERH, CATSPERT, CAVIN1, CBFB, CBR1, CBX7, CCDC122, CCDC150, CCDC159, CCDC17, CCDC7, CCDC88A, CCL26, CCNB3, CCNE2, CCNI2, CCNY, CCP110, CCT6B, CD164, CD22, CD226, CD55, CD72, CD82, CD9, CDC14B, CDC20, CDC42EP1, CDC42EP2, CDH1, CDH19, CDH20, CDH26, CDK17, CDK18, CDK19, CDK2AP2, CDK5RAP2, CDK6, CDKN1C, CDNF, CDR2L, CECR2, CENPQ, CEP44, CEP85, CEP97, CERCAM, CERS2, CETN3, CFL2, CFTR, CGN, CHADL, CHD1L, CHD7, CHKA, CHN2, CHODL, CHP2, CHRAC1, CHRM5, CHST3, CHST6, CIAO2A, CIMAP1D, CIMIP4, CLASP2, CLASRP, CLCA2, CLCA4, CLCN2, CLCNKB, CLDN11, CLDN15, CLDN9, CLDND1, CLEC12B, CLEC14A, CLEC2A, CLIC4, CLIP2, CLIP4, CLMN, CLN6, CLN8, CMTM5, CNDP1, CNDP2, CNKSR3, CNN2, CNP, CNTN2, CNTNAP4, COBL, COL10A1, COL16A1, COL18A1, COL4A5, COL9A2, COL9A3, COLGALT2, COMMD10, COPA, COQ5, CORO2B, CPA2, CPA4, CPB1, CPD, CPEB1, CPEB2, CPM, CPNE2, CPOX, CPPED1, CPQ, CPS1, CPT2, CPXM2, CR1, CRADD, CREB3L2, CREB5, CRTC3, CRYAB, CRYBG3, CRYL1, CSF1, CSRP1, CTDSP1, CTNNA1, CTNNA3, CTNS, CTSV, CUEDC1, CXXC5, CYB5R2, CYBRD1, CYP27A1, CYP2J2, CYP7B1, CYREN, CYTH1, DAAM2, DAPK2, DBF4B, DCAF17, DCUN1D1, DDI2, DDO, DDX43, DENND11, DENND5A, DEPDC7, DEPTOR, DHCR24, DICER1, DIP2B, DIPK2B, DIXDC1, DLC1, DLG1, DMBT1, DMRT2, DMRTA2, DNAH12, DNAH17, DNAJB2, DNAJC22, DNAJC6, DNHD1, DNM2, DNM3, DNMT3A, DOCK1, DOCK10, DOCK5, DOHH, DPF3, DPYD, DPYSL5, DRC10, DRC12, DSCAML1, DST, DTHD1, DUOX2, DUOXA1, DUSP16, DUSP22, DYNC1LI2, E2F1, EDA2R, EDEM2, EDIL3, EEIG1, EEPD1, EFCAB11, EFHD1, EFNA1, EFS, EHF, ELAPOR2, ELF1, ELF2, ELL2, ELMO1, ELMOD3, ELOVL1, ELOVL7, EMC2, EMILIN2, EML2, EML3, EN2, ENDOD1, ENOSF1, ENOX2, ENPP2, ENPP4, ENPP6, EPB41L2, EPHB2, EPN2, EPS15, EQTN, ERBB3, ERBIN, ERLN, ERMN, ERMP1, ETFB, EVA1C, EVI2A, EVI2B, EVI5L, EYA4, EZH1, FA2H, FAAH, FAIM, FAM107B, FAM114A1, FAM124A, FAM13C, FAM171A1, FAM174B, FAM178B, FAM221A, FAM222A, FAM227B, FAM234A, FAM241A, FAM53A, FAN1, FANCB, FANCL, FAR1, FARP2, FAXDC2, FBN1, FBXL7, FBXO15, FBXO32, FBXO7, FCHO1, FCHSD1, FDFT1, FECH, FEZ1, FFAR3, FGF1, FGFR1OP2, FGFR2, FHIT, FIS1, FLNC, FMNL2, FMO4, FMO5, FN3K, FNBP1, FNTA, FNTB, FOLH1, FOXN2, FOXO1, FOXO4, FRK, FRMD4B, FRMD5, FRYL, FTCDNL1, FUT8, FUZ, FXYD4, FYCO1, FZD5, GAB1, GAB2, GABPB2, GAL3ST1, GALNT15, GALNT6, GAMT, GANC, GAS2, GATA1, GATAD1, GATM, GCA, GCLC, GIN1, GINS4, GIPC1, GIPR, GJA3, GJB1, GJC2, GLDN, GLIPR2, GLTP, GM2A, GMNC, GNA14, GNAI1, GNG7, GOLGA8N, GOLGA8O, GPAT2, GPD1, GPM6B, GPR37, GPR62, GPRC5B, GPRC5D, GPSM2, GRB10, GREM1, GRHPR, GRID1, GRM3, GSN, GSTZ1, GTF2IRD2, GTF2IRD2B, GXYLT2, H2AJ, H2AX, HAPLN2, HARBI1, HAUS4, HBP1, HBS1L, HCN2, HDAC1, HDAC11, HEATR5A, HEATR6, HEBP1, HEG1, HEMK2, HEPACAM, HEPACAM2, HEPH, HEPN1, HESX1, HHAT, HHIP, HID1, HIP1, HIP1R, HIPK2, HMG20B, HMGCL, HMSD, HOATZ, HOXD1, HOXD3, HPN, HS3ST5, HSD11B1, HSD17B3, HSD17B4, HSD3B7, HSPA2, HTATIP2, HTRA1, ICOSLG, IFI27L2, IFIT2, IFIT3, IFNA2, IFT88, IGSF11, IKZF2, IKZF5, IL1RAPL1, IL22RA1, INF2, INPP1, INSIG1, INSR, INSYN2B, INTS13, INVS, IPO13, IQGAP1, IRAK2, IRAK4, IRF2, ISG20, ISL2, ITCH, ITFG2, ITGA2, ITGAV, ITGB1BP2, ITPKB, IWS1, IZUMO4, JADE3, JAKMIP3, JAM3, JOSD2, JPT2, KANK1, KANK4, KAT2B, KBTBD3, KCNH8, KCNJ10, KCNJ2, KCTD7, KCTD8, KDM6A, KEAP1, KEL, KIAA1755, KICS2, KIF13A, KIF13B, KIF19, KIF25, KIF6, KIFC3, KLHDC1, KLHL2, KLHL32, KLHL4, KLHL40, KLK6, KNOP1, KRCC1, KRI1, KRT78, KRT81, KRT83, LACC1, LAMP2, LANCL1, LARP6, LAYN, LCTL, LDB3, LDLRAD3, LDLRAP1, LGALS1, LGALS3BP, LGI3, LGR4, LGR5, LGSN, LHPP, LIFR, LIMA1, LIMCH1, LIMK2, LIN54, LIPA, LIPE, LITAF, LLGL1, LLGL2, LMCD1, LMF1, LMTK1, LOC400499, LPAR1, LPCAT2, LPGAT1, LRIG3, LRP2, LRRC1, LRRC63, LRRC69, LRRC8D, LRRFIP2, LSMEM2, LSS, LURAP1, LYRM9, LZTS2, MAG, MAGEC3, MAGI2, MAGT1, MAL, MAN2A1, MAN2A2, MAP3K11, MAP4, MAP4K4, MAP4K5, MAP6D1, MAP7, MAP7D1, MAPRE2, MARCHF1, MARCHF2, MARCHF8, MAST3, MATN2, MBNL1, MBNL2, MBNL3, MBOAT1, MBP, MCM5, MCM8, MDFIC2, MDM4, MED27, MEGF10, MEGF9, MEIS1, MET, METTL25B, MFAP3L, MFSD6, MGA, MGAT5, MICALL1, MID1IP1, MINDY1, MINK1, MIS12, MITF, MKRN3, MLH3, MMAB, MMS22L, MND1, MOB3B, MOBP, MOSPD2, MPP2, MPPE1, MPST, MRAP, MRPL48, MRPS22, MTERF1, MTMR10, MTMR2, MTMR7, MTRR, MTTP, MTUS1, MUSK, MVB12B, MVK, MVP, MXD3, MYBL1, MYH11, MYH14, MYH3, MYH7B, MYL1, MYL5, MYLIP, MYLK, MYO15B, MYO18A, MYO1A, MYO1D, MYO1E, MYO6, MYO9B, MYRF, NAALADL2, NACAD, NACC2, NADSYN1, NAIP, NALCN, NAPEPLD, NASP, NCAPD2, NCBP3, NCKAP5, NCMAP, NCOA6, NCOA7, NDE1, NDRG1, NDST1, NDUFAF3, NDUFS7, NECAB1, NECTIN1, NEK3, NEK7, NENF, NEO1, NFATC1, NFE2L2, NFIX, NFKB1, NFKBIZ, NGFR, NHERF1, NHLH2, NHLRC3, NICOL1, NID2, NINJ2, NIPA1, NIPAL3, NIPAL4, NKAIN2, NKD1, NKX2-2, NKX2-8, NKX6-2, NLK, NLRC5, NME9, NMUR2, NOL8, NOMO1, NOTCH1, NOX4, NPC1, NPC2, NPHP3, NRBP2, NRIP2, NSMCE2, NSRP1, NT5DC1, NUDT8, NUP43, NXPE3, OARD1, ODAPH, OLIG1, OMG, OPALIN, OPLAH, OR9A2, ORMDL2, OSBP2, OSBPL1A, OSBPL9, OSGIN1, OSTF1, OTUD7A, P2RX7, PAAF1, PACC1, PACS2, PACSIN3, PADI2, PAFAH2, PAIP2B, PALS1, PAN2, PANX3, PAQR4, PAQR6, PAQR8, PARN, PARP4, PARP6, PBX3, PC, PCBP3, PCCB, PCDH9, PCGF5, PCLAF, PCSK6, PCYT1B, PDE11A, PDE1A, PDE1C, PDE4B, PDE6B, PDE8A, PDGFA, PEAK1, PER3, PEX11G, PEX5L, PFKFB1, PHACTR3, PHAF1, PHF11, PHF19, PHGDH, PHLDA3, PHLDB1, PHLPP1, PI16, PI4K2B, PIAS4, PICALM, PIDD1, PIEZO2, PIGA, PIGK, PIGM, PIGN, PIGT, PIGU, PIK3C2B, PIK3IP1, PIP, PIP4K2A, PIR, PKP4, PLA2G4C, PLA2G6, PLAAT2, PLAAT3, PLAAT4, PLAAT5, PLCH2, PLCL1, PLD1, PLEKHB1, PLEKHF1, PLEKHG1, PLEKHG3, PLEKHG4, PLEKHH1, PLIN3, PLLP, PLOD3, PLP1, PLPP1, PLPP2, PLPP3, PLXNB1, PLXNB3, PLXND1, PMP2, PMP22, PNLIP, PNPT1, POC1B, POC5, POGZ, POLA2, POLD4, POLK, POLR2F, POMT2, POPDC1, POPDC3, POU2AF1, PPFIBP2, PPM1D, PPM1H, PPP1R12B, PPP1R14A, PPP1R16B, PPP1R21, PPP1R36, PPP1R3B, PPP1R3E, PPP1R3F, PPP2R2A, PPP2R2B, PPP2R3A, PPP2R5A, PPP4R2, PRCD, PRDM6, PREX1, PRIMA1, PRKCQ, PRKCSH, PRR15L, PRR18, PRR5L, PRRG1, PRTFDC1, PRUNE2, PSAT1, PSEN1, PSME4, PSPH, PSRC1, PTBP2, PTGDS, PTP4A2, PTPDC1, PTPRCAP, PTPRF, PTPRH, PTPRK, PWP2, PWWP2A, PXK, PYROXD2, QDPR, QKI, R3HCC1, RAB30, RAB33A, RAB40B, RAD51B, RAD9B, RAI14, RAP1A, RAPGEF3, RAPGEF5, RASGRF1, RASGRF2, RASGRP3, RASSF2, RASSF4, RBMXL2, RBP1, RBP7, RBPJ, RCAN3, RCBTB1, RDH16, RDX, RECQL5, REEP3, REEP4, RENBP, REPS2, REST, RETREG1, RFC1, RFFL, RFTN2, RFWD3, RGCC, RGS3, RHBDD1, RHBDL2, RHOBTB1, RHOG, RHOU, RICTOR, RILPL1, RLN1, RNASE1, RNF125, RNF13, RNF130, RNF141, RNF144A, RNF213, RNF217, RNF220, RNF32, RNH1, ROGDI, ROM1, RPS6KA5, RRBP1, RSRC1, RTKN, RTN4, RTP4, RTTN, RYBP, S100A1, S100A13, S100A4, S100B, S100PBP, S1PR5, SAA1, SALL1, SAMD12, SAMD13, SAMD4B, SASH1, SAV1, SBF1, SCARB2, SCCPDH, SCD, SCD5, SCGB2B2, SEC14L5, SECISBP2L, SELENOP, SEMA4C, SEMA4D, SEMA6A, SEMA7A, SEPTIN10, SEPTIN4, SEPTIN7, SEPTIN8, SERAC1, SERINC5, SERPINB1, SERPINB6, SESTD1, SETD9, SF1, SFR1, SFTPC, SGK1, SGK2, SGK3, SGMS1, SGPP1, SGTA, SH2D6, SH3BP4, SH3D19, SH3GL3, SH3GLB2, SH3PXD2A, SH3TC2, SHC4, SHISA4, SHKBP1, SHQ1, SHROOM1, SHROOM4, SHTN1, SIDT2, SIK3, SIRT2, SLAIN1, SLC11A2, SLC12A2, SLC12A9, SLC13A3, SLC16A8, SLC22A15, SLC22A23, SLC24A2, SLC25A13, SLC25A29, SLC25A45, SLC26A9, SLC27A1, SLC2A2, SLC30A4, SLC31A2, SLC35D2, SLC35E4, SLC38A9, SLC39A11, SLC44A1, SLC45A3, SLC48A1, SLC4A2, SLC4A8, SLC5A11, SLC6A9, SLC9A9, SLC9B1, SLCO1A2, SLCO1B1, SLCO3A1, SLCO6A1, SLF2, SLFN5, SLTM, SLX4IP, SMAD7, SMARCD2, SMIM1, SMIM22, SMIM5, SMPD1, SMURF1, SNX1, SNX19, SNX22, SNX24, SNX29, SNX30, SNX6, SNX9, SORCS2, SORD, SORT1, SOWAHA, SOX10, SOX13, SOX2, SOX8, SP1, SP110, SPACDR, SPAG9, SPART, SPATA22, SPATA25, SPATA45, SPATA6, SPINK14, SPINT2, SPNS2, SPOCD1, SPOCK1, SPOCK3, SPP1, SPSB1, SPTLC2, SREBF1, SRPK3, SRPRB, SRRM1, SS18, SSH2, SSH3, ST18, ST3GAL4, ST3GAL5, ST6GALNAC3, STAMBP, STARD9, STAT2, STAT5A, STC2, STK3, STK39, STMN4, STN1, STPG1, STPG2, STRA8, STRN, STX4, STXBP3, STXBP6, STYXL1, SUCLG2, SUMF1, SUN2, SVIP, SYNDIG1, SYNE3, SYNGR2, SYNJ2, SYNM, SYPL1, SYT9, SYTL2, SZT2, TACR3, TACSTD2, TAFA4, TAGLN, TALDO1, TANC1, TANGO2, TAPBPL, TARS3, TAX1BP3, TBC1D10B, TBC1D12, TBC1D13, TBC1D2, TBCB, TBL1X, TBX10, TCEANC2, TCF12, TCFL5, TCP11L2, TDRD1, TDRD6, TECPR2, TECR, TESK2, TEX46, TF, TFEB, TGFA, THAP6, THAP8, THAP9, THBS2, THEMIS2, THNSL2, TIMELESS, TJAP1, TJP1, TJP2, TK1, TLE4, TLL2, TMBIM1, TMC6, TMC7, TMCC2, TMCC3, TMED10, TMEM102, TMEM123, TMEM125, TMEM139, TMEM140, TMEM144, TMEM151A, TMEM165, TMEM184B, TMEM225B, TMEM229A, TMEM235, TMEM258, TMEM273, TMEM278, TMEM37, TMEM45A, TMEM59, TMEM63A, TMEM64, TMEM79, TMEM87A, TMEM98, TMPRSS5, TMTC2, TMTC4, TNFAIP8, TNS1, TNS2, TOMM20L, TP53TG5, TPCN1, TPD52, TPPP, TPPP3, TPRN, TRADD, TRAF1, TRAFD1, TRAPPC10, TRAPPC5, TRAPPC6A, TREH, TRIM2, TRIM56, TRIM59, TRIM60, TRIM62, TRIP6, TRMT10A, TRMT13, TRPC4AP, TRPM1, TRPM6, TRPV3, TRPV5, TRPV6, TSC22D3, TSC22D4, TSEN15, TSGA10, TSPAN15, TSPAN8, TSSK3, TSSK6, TST, TTC12, TTC23, TTC27, TTC7A, TTF2, TTLL11, TTLL4, TTLL5, TTLL7, TTLL9, TTYH2, TUBB4A, TUBD1, TULP4, TYMS, TYRO3, UACA, UAP1L1, UBE2E2, UBE2G1, UBE2R2, UBE2Z, UBE4B, UBL3, UBTD1, UFL1, UGT8, UNC13D, UNC5B, UNC5C, UNC5CL, URM1, USH1C, USP16, USP30, USP31, USP32, USP40, USP47, USP50, USP54, UTP20, UVRAG, VAMP1, VEZF1, VMP1, VPS35L, VRK2, VSTM2B, VSTM4, VWA1, WASF2, WASHC3, WASHC5, WDFY2, WDR20, WDR5B, WHRN, WIPF1, WNK1, WWOX, WWP2, XCR1, XKR3, XKR9, XNDC1N, XRCC4, YBEY, YIF1A, YPEL2, ZBED5, ZBTB17, ZBTB20, ZBTB24, ZBTB3, ZBTB37, ZBTB7B, ZCCHC24, ZCWPW1, ZDHHC12, ZDHHC14, ZDHHC20, ZDHHC9, ZEB2, ZFAND4, ZFHX4, ZFPL1, ZFYVE16, ZHX2, ZIC1, ZKSCAN1, ZMAT1, ZNF146, ZNF160, ZNF189, ZNF208, ZNF257, ZNF274, ZNF276, ZNF3, ZNF347, ZNF365, ZNF397, ZNF404, ZNF415, ZNF451, ZNF521, ZNF524, ZNF536, ZNF600, ZNF621, ZNF638, ZNF644, ZNF652, ZNF676, ZNF705G, ZNF708, ZNF728, ZNF765, ZNF816, ZSCAN30, ZSWIM6, ZZZ3
